Paper: PMC12204165
Gene lists read by software from the paper's tables and supplementary files (Rummagene). Names were converted to human gene symbols, whatever the organism studied; row order is not kept.

Column: sciadv.adt6195_sm.pdf-0-Name
Genes (10): CSAD PPARA MITF NMNAT1 FBXW7 NMNAT2 NMNAT3 SIRT1 IRF1 RARG
